Source: Rummagene, which extracts columns of genes from supplementary tables. Genes are given as human symbols even where the study used another organism, and not in the table's order.

Genes (20): KLHL7, KLHL1, KLHL13, KLHL3, KLHL2, KLHL10, KLHL11, KLHL4, KLHL15, KLHL9, KLHL17, KLHL20, KLHL5, KLHL6, KLHL14, KEAP1, KLHL18, KLHL21, KLHL12, KLHL8
Column: supp_evt104_SupplementaryMaterial_GBE_Final.pdf-0-Gene_name
Caption: Supplementary Data

Genes (6): KLHL31, KLHL27, KLHL29, KLHL25, ENC1, KLHL32
Column: supp_evt104_SupplementaryMaterial_GBE_Final.pdf-1-Unnamed_0
Caption: Supplementary Data

Paper: PMC3762194
